Paper: PMC12351948
Source: Rummagene, which extracts columns of genes from supplementary tables. Genes are given as human symbols even where the study used another organism, and not in the table's order.

Column: 12876_2025_4197_MOESM1_ESM.xlsx-Table_S1-Table_S1_List_of_DEGs_with_high_expression_in_the_PINK1_low-expression_group
Genes (362): OR2V2 RFX6 TBC1D28 ABHD14A-ACY1 VN1R1 OR10A3 NHLRC1 OIP5 USP30 TFAP2D ZNF2 ZNF658 SLAMF6 SPSB4 SERPINB11 SCGB2B2 SOFU1 ABCG5 TBX20 COL21A1 PRSS2 TTLL1 LOC647264 SEMA6D UBQLN3 RELL2 CD86 MCM2 ODAD2 CYP26C1 TRMT10C ZSCAN5C ZAN ZNF593OS KRTAP25-1 WDR55 TRIM48 RSBN1L OR2T8 OR5T1 SLC25A47 CR1L CEBPA C10orf143 PARP11 MAP1LC3C TFPI2 TXLNB PGA3 KL MAGEB17 LMX1A PRAC2 ASB5 OR6V1 CLP1 KRT2 SPRR2B OR4Q3 H3-4 LGALS12 CGREF1 APLF KRTAP29-1 FAM180B TNP2 CSF3R IGSF10 FAM3D PHACTR3 IL17A PSAPL1 ODAD4 PRSS55 TUBA3C AADACL2 PRDX5 OR5B2 PRR23E MMP9 SLC22A31 SH3GL3 KLK12 RFPL2 KRT9 UNC13C RPEL1 DOHH DNAI2 GZMK APOLD1 IGFBPL1 LRRC55 SLC22A24 DOK1 ADRA2A LMNTD1 CARMIL2 CCDC179 PLEK OR10J4 KERA ARMH4 OR2D3 FCRL4 THSD8 OR1Q1 APOA5 OXNAD1 CC2D2A SMOC1 DCSTAMP ZNF227 PRRX2 NIPSNAP3A CXCL5 PBK ACER1 SACK1C PDZD9 LGR5 NUP160 SCGN TP53BP2 FERMT1 CRYBA4 PCDHGB1 ITFG2 RPA4 SPATA46 NDUFC2 NFAM1 MDGA1 DLX6 ZNF804A PPY CXCL8 ADAM11 NR4A3 ITGA2B OR4S1 ZNF565 LRTOMT KBTBD13 ZNF534 LRG1 CD200R1 OR6C74 BAALC USPL1 OR8B4 TAFA3 HSD3B2 APOBR KRT85 PGBD2 LOC128125822 VAV1 NUDT2 DSPP ATP6V1G2 RGMB CLN3 OR2B3 THBS1 CLDN22 HRH2 OR10P1 HCAR2 PYDC1 ASPNAT PCDHGA1 THNSL2 CCDC170 OR4D9 ZDHHC19 RRM1 SYT9 KRTAP9-9 HMGCS2 GPR151 OR56A4 CCDC39 NCBP2AS2 PIH1D2 RANBP3L GLOD5 HRH1 OR10AG1 OR52N2 OR9Q2 OR51E2 PIMREG RBBP9 MEX3A C1QTNF2 LDHAL6B LVRN HTN3 NCAPD3 OLFML3 KRTAP9-3 OLFM4 NME1-NME2 NYAP2 STMND1 FRMPD2 GGH CNGA4 NLRP8 ANKLE1 RCCD1 XIRP1 KRTAP20-2 KRTAP4-2 FANCD2OS OR6C3 AQP11 PTTG2 DBR1 PHLDA3 CDH13 IL20 REEP1 CFAP141 SLC24A5 TNFSF18 CXCL1 CCL3 CCL25 DLK1 RCVRN OR13C3 OR2T1 ATG4C FGA CEP97 BNIP1 ADORA3 PRH2 PEX3 VPREB1 TRIML1 STATH ZBED11 GLYAT TUBB8 NKX2-1 ELOVL3 STAP1 TNMD ENPP3 CXCL13 IL18RAP CXCR2 HCAR3 ZNF488 SLC6A12 IMPG1 ZNF722 DACH2 APCS ASB7 PTH1R TAF15 HTR7 OSTN DNAAF19 PLAC8L1 HIGD1A CHCHD2 MMP13 SOX30 MOGAT1 TMA7B GCG SFTPC PRR15 IL17B FAP CEACAM21 FABP1 G0S2 C5orf46 CCDC85A GPR143 GOLGA6L2 PEX12 NRG2 CIROZ KLRG2 OR4D6 PIP5KL1 MISO1 TRIM40 CACNG2 HHATL RASGRP2 CCDC192 TMEM269 OMP OR2T7 TIPE1 DMRTA1 KCNK1 CECR2 CPHXL2 TMEM59L LENEP FOLH1 RPS27L PPP1R36 OR5D14 OR2M7 SPESP1 OR51Q1 GRM2 HJV HASPIN OR8J1 IQCF5 DNAH8 H3Y2 DEGS1 TARS1 SLC27A5 GOLGA6A HAGHL ECI2 HS3ST2 PCDHAC2 SLC32A1 MMP12 RFPL4A DNAJB1 ZSCAN31 SCYGR8 RNF212B TMEM38B DNPEP SSU72L6 TCL1B HRH4 PLPP6 OR8H2 NOTCH2NLA SPINK9 CCDC183 CD1B KCNJ4 SNCAIP TNIP3 PTX3 RBM42 MBOAT4 DEFB112 KLHL10 NPB SLAMF7 SELP SLC44A5 SLC25A51

Column: 12876_2025_4197_MOESM1_ESM.xlsx-Table_S2-Table_S2_List_of_DEGs_with_high_expression_in_the_PINK1_high-expression_group
Genes (549): FER1L5 SAMD7 MUC21 CATSPERB MUC5AC PCDHB8 CLDN6 GRIK1 RIPPLY1 CD160 SYSRN PLPPR1 CLCA1 SEL1L2 PALB2 PKD2L1 ZNF773 PCDHAC1 HEPN1 ITGA10 RHEX OR13D1 RNF170 SLC25A31 MMRN1 FFAR1 KRTAP15-1 CDKL4 PPP1R2B TFF2 OR52E5 NLGN3 TLCD4-RWDD3 BMX FBXW10 CTXN3 SMIM17 ANAPC1 REG3G C19orf85 DPEP2NB ARL13A RGPD2 ZNF724 OR8B12 GAPT CCIN CYLC1 PRR4 LMAN1L SPRR4 RAX GIMAP7 MANSC4 SLC15A2 RAB9A NR2F1 ITLN2 CCK DEFB124 OR10H3 KRTAP2-3 SMIM45 OR13C4 MSMP SDR16C5 MOGAT2 WDPCP SPOCK3 PENK CXCR1 SYT4 RTL3 IFNA7 ODF1 TAS1R2 FAM163A ZNF329 ALDH1L1 MOG ERICH4 ABCA10 GNAT2 ATG7 ESX1 ZNF550 TMPRSS15 CRYBB1 SLC2A12 SLITRK5 NUDT6 OR2M5 ADRB3 OR9Q1 SLC10A4 TAS2R3 SUMO4 GAB4 PGAM2 AIM2 RGS7 OR2G2 SLC17A8 ANKRD30B H3C15 CD207 KCNE2 GRM5 FATE1 GRIP2 RNF2 TKTL1 PATE4 KRT40 ACSM5 CLEC12B HOXD12 LITAFD ASCL4 ZNF595 TPRG1 RUMY3 SCP2D1 ZNF365 C1GALT1C1L PLCZ1 OR1E2 EPYC AMER2 FOXI2 DNAH9 FITM1 RAP1GDS1 HDGFL1 SCN4B MRGPRX3 OR8U3 OR4C6 OR10G3 SMIM43 IL10 ETFRF1 MS4A4E ACTL8 REG1B PRODH2 GOLGA8F UGT2B4 HDHD2 ZFP42 ABLIM3 FILIP1 ABHD12B GPR32 TREML2 ZPBP FAM240A OR2A7 HP THSD4 OR4A47 NMRK2 ZNF679 ANKRD1 CFAP54 KCNH8 HARBI1 KRT33A IGSF1 LRRC17 GSX1 TFAP2C KCNA5 SPANXN3 SPRR2D GDF2 LOC122455340 OR2L13 MS4A8 USP29 AQP12A PRPH CPLX4 PNMT STKLD1 OR6T1 SLC22A25 COPS2 CLEC4A PATE2 OR2B6 OR2B2 PANX2 POMC GPR45 C20orf141 LRCH1 MUC7 ZP1 C13orf42 ZSCAN20 KRT7 CATSPER3 GTF2A1L H1-6 BEST4 PTTG1IP2 TUBE1 ENAM PLA2G4E PIGN TNFSF12-TNFSF13 DSCAM DKK1 GAS2L2 SLC7A10 THAP3 NTN5 STEAP1B RBMXL3 CRYGD SLC8A3 SPINK7 HCN1 SP100 NPPB SERTM2 EBF2 CD247 OR2AK2 PTGER2 LYPD3 IL24 C8B DPYSL5 CTH PVALB CTXN2 CIMIP3 FMO3 OR1L8 ARHGAP20 ADCY10 LRRC28 KLK5 KLRB1 GPR37L1 OR6C68 UMOD CXCL11 ZNF511-PRAP1 SULT1C4 ZKSCAN7 PPP4R4 TMEM35A PKD1L1 LILRA4 MRAP TEX44 CTNNA2 FREM1 DDI1 SLC38A8 MSGN1 GABRA5 LBX1 THNSL1 MYH7 SCGB3A2 PPM1E SLC7A9 MYOD1 ZNF304 GPR87 EDAR OR4A16 SOX8 BEAN1 SEC14L4 CFAP47 PRAMEF11 GFRA4 SEC14L3 CDYL2 AMIGO2 ALX1 USP26 DSG3 RCSD1 ZNF385D ZFP57 ANXA10 DSC1 ZAR1L FAM184A DLX4 CRYGB RADX OR5P3 KLK11 LIPT1 SSU72L3 SLC25A21 CFAP299 ZNF564 OLFML1 HOXC13 TMEM68 TRIM51 CST11 SLAMF8 ZNF630 CD8B2 OR1G1 IRX6 OR52M1 OR11H12 TAAR9 SPDYE16 LYLDT1 ORC4 ZNF648 TUBA3E IGF2 RHBG GNAI1 REG4 ZNF420 PCDHB1 GJA9 ADGRG2 ARHGAP40 ZNF81 SCAMP1 LPL CNR1 SERTM1 GAL3ST3 ADAMTSL3 MIA ADD2 AFF3 EXOC1L IFNB1 MMP8 SPANXB1 CENPQ OR4D2 OR52I1 CCDC196 MTNR1A TMTC4 BLACAT1 TCF23 RGS22 LILRA2 TP53TG3D ACOT12 EMC2 HPX KCNJ1 DEFB132 TRIM51G TRIML2 NTF3 DCAF12L1 KCTD8 SPOCD1 ASB15 ZNF135 TMPRSS11B EDARADD MGARP RP1 CCDC25 IFNA13 POTEM MC2R SCN11A PRAMEF12 HPGDS PRPH2 MTHFD2L PCDHA11 STRA6 SPRR5 PKLR MYRF KRT13 CCDC197 TSPAN10 DPYS ZIC4 DMRT3 PSCA PAX3 AMBN CLCA2 KCNH7 OR10C1 SEZ6L OR4C13 GYPA IFIT1B MAGEA4 KLKB1 ODAM KCNK9 DAW1 NTSR1 C18orf54 GALNT13 KRTAP5-4 SIGLEC15 OR4D5 PSG1 PEG3 FCER1A ARRDC5 OTOP2 FNDC8 LAMB4 AKR1C4 OPN4 OR52B4 DENND2C UGT1A8 LIPH CLEC2A CD101 TECRL CRHR2 PDE6C OR51G2 ZBBX C7orf57 SERPINI2 LY86 BHMT MSANTD3 OR13H1 OR10Q1 OR56B1 HBE1 SPANXD SP8 TMIE STMN4 SMTNL1 RIT2 SP7 LMO1 OR5H6 LMX1B FSHB MYO3B KRT28 ALPP LPA KCNIP1 SDR42E2 ANTXRL SUN3 SLC22A7 BHMT2 SRSF12 KBTBD12 NQO2 MSTO1 COL9A3 COLGALT2 NDST3 ADH1A TTLL8 HOXC6 OR13C2 SCEL SLC6A14 KRTAP22-1 MYL4 EIF4E1B SOHLH1 UBE3D TOMT ZNF285 OR14K1 HSD11B1 CST2 ATOH7 RAG2 LCE7A KRT38 APBA1 GARIN1B TIGD1 SPMIP2 DHRS7C FAM186B XKR7 NDP DGCR6 SERPINA4 UPK2 SLC38A11 NT5DC2 EXTL1 ANKRD63 IFNA5 OR2AP1 ATG4A KRT4 KRT37 DUXB LCT FDCSP OR9A2 MTFMT OR51F1 KHDC3L BCAR3 CARD11 DRC10 C4orf54 FAM229B C12orf71 FBXO36 OR2S2 MLLT3 OR10G8 GBX1 GCGR BANF2 FAM246A PCDHB5 CPA6 GDF5 NECAB1 C2CD4A TRIM54 TAAR5 C2orf72 OR1E1 TP53INP1 NOX4 ZNF711 TMEM39A UGT1A6 JPH3 S100A7
